Paper: PMC2995012
Gene lists read by software from the paper's tables and supplementary files (Rummagene). Names were converted to human gene symbols, whatever the organism studied; row order is not kept.

Column: v1.xml-Table_2-Complex_III
Genes (6): MT-ND1, MT-ND3, MT-ND5, MT-ND4, MT-ND2, MT-ND6
